Paper: PMC4186267
Source: Rummagene, which extracts columns of genes from supplementary tables. Genes are given as human symbols even where the study used another organism, and not in the table's order.

Column: fphar-05-00224.nxml--Kinase
Caption: Table **1**  Protein kinases with a nucleophilic cysteine residue in the hinge region of the catalytic domainEGFRHER2/ErbB2HER4/ErbB4BTKITKBMXBLKTXKTECJAK3MKK7
Genes (9): BLK, BMX, BTK, EGFR, ITK, JAK3, MAP2K7, TEC, TXK
